Paper: PMC4764756
Source: Rummagene, which extracts columns of genes from supplementary tables. Genes are given as human symbols even where the study used another organism, and not in the table's order.

Column: SCI2016-5184601.nxml--Soluble_factors
Caption: by DBMSCs revealed that DBMSCs at passage three expressed ICAM-1 (CD54) (62.4% ± 5.23%) (**Table 7**)  The mean expression of the percentage of immune proteins in DBMSCs as determined by flow cytometryD6CCR1CCR2CCR3CCR4CCR5CCR6CCR7CCR8CCR9CCR10CXCR1CXCR2CXCR3CXCR4CXCR7XCR1CX3CR1CXCL1CXCL4CXCL5CXCL9IP10 (CXCL10)CXCL12CX3CL1CCL5 (RANTES)CCL11
Genes (14): CSF1, CSF2, EGF, HGF, IDO1, IL10, IL1A, IL3, IL5, IL6, LIF, MIF, VEGFA, VTCN1

Column: SCI2016-5184601.nxml--Chemokines_and_chemokine_receptors
Genes (8): CCL11, CCL15, CCL17, CCL19, CCR10, CXCL13, CXCL9, XCR1

Column: SCI2016-5184601.nxml--Chemokines
Genes (20): CCL1, CCL11, CCL13, CCL14, CCL15, CCL16, CCL17, CCL18, CCL2, CCL3, CCL4, CCL5, CCL7, CCL8, CCR1, CCR2, CCR3, CCR4, CCR5, CCR6

Column: SCI2016-5184601.nxml--Chemokines_1
Genes (20): CCL19, CCL20, CCL21, CCL22, CCL23, CCL24, CCL25, CCL26, CCL27, CCL28, CCR10, CCR7, CCR8, CCR9, CX3CL1, CXCL3, CXCL5, CXCL6, CXCR1, CXCR2

Column: SCI2016-5184601.nxml--Chemokines_2
Genes (15): CX3CR1, CXCL10, CXCL11, CXCL12, CXCL13, CXCL14, CXCL16, CXCL9, CXCR3, CXCR4, CXCR5, CXCR6, XCL1, XCL2, XCR1

Column: SCI2016-5184601.nxml--Cytokines
Genes (18): CXCL8, IL10, IL12A, IL12B, IL1A, IL1B, IL1R1, IL2, IL2RA, IL2RB, IL2RG, IL3, IL3RA, IL4, IL4R, IL5, IL6, IL9

Column: SCI2016-5184601.nxml--Cytokines_1
Genes (18): IL10RA, IL10RB, IL13, IL15, IL16, IL17A, IL17RC, IL18, IL19, IL20, IL21, IL22, IL23A, IL24, IL25, IL6R, IL7R, IL9R

Column: SCI2016-5184601.nxml--Cytokines_2
Genes (11): IFNL1, IFNL2, IL18R1, IL22RA1, IL22RA2, IL26, IL27, IL31, IL32, IL33, IL34

Column: SCI2016-5184601.nxml--Markers
Genes (20): ACKR1, CCL2, CSF2RA, IDO1, IFNAR1, IFNAR2, IL10, IL1B, IL6, IL6ST, LIFR, MMP7, PDCD1LG2, TLR3, TLR7, TLR9, TNFRSF1A, TNFRSF1B, TNFRSF4, VTCN1

Column: SCI2016-5184601.nxml--Markers_1
Genes (25): ACKR2, ACKR3, CCL11, CCR1, CCR10, CCR2, CCR3, CCR4, CCR5, CCR6, CCR7, CCR8, CCR9, CX3CL1, CX3CR1, CXCL1, CXCL12, CXCL5, CXCL9, CXCR1, CXCR2, CXCR3, CXCR4, PF4, XCR1
